Source: Rummagene, which extracts columns of genes from supplementary tables. Genes are given as human symbols even where the study used another organism, and not in the table's order.

Genes (34): CSNK2B, CDK6, JAK1, GALK1, FYN, PTK2, CSK, ABL2, CDK4, CDK2, AURKA, KIT, GAK, PTK2B, GSK3A, FES, CDK9, CDK1, BUB1, BTK, BRAF, CHEK1, FER, CDK8, CDK16, BMP2K, INSR, FRK, CDK7, CLK2, GSK3B, CDK5, CHKA, DCK
Column: pone.0066755.s004.pdf-0-AAK1
Caption: compared to DMSO control, resulting in the quantification of 139 kinases as shown in **Figure S4**  MYL-R kinome response to dasatinib treatment. MYL-R cells were treated for 1 hour with dasatinib (10 nM) or DMSO and changes to the kinome were analyzed by MIB/MS in a single experiment. Data is represented as changes in the kinase abundance ratios induced by dasatinib treatment. A total of 116 kinases were quantified. Dashed lines, ±1.5-fold change; error bars, SE.(PDF)  Click here for additional data file

Genes (34): ULK3, STK16, MTOR, STK24, WEE1, MAP3K20, RIPK2, STK10, PGK1, LYN, LATS1, SIK3, NEK9, PLK1, STK3, TAOK2, TEC, PDXK, TLK2, TBK1, TTK, TEX14, PAK4, LIMK1, STK4, NME1, SIK2, MARK2, PRKDC, NTRK1, RIOK2, SLK, TP53RK, NEK1
Column: pone.0066755.s004.pdf-0-KS6A3

Genes (66): FYN, MAP3K20, ABL2, BCR, CSNK2B, NEK2, CDK5, LIMK1, WEE1, ILK, BMP2K, STK26, AAK1, TEC, CDK9, FRK, MTOR, ULK3, RIPK2, SIK3, SIK2, BRAF, PAK4, SRPK1, NEK9, STK4, TTK, CDK6, LYN, ATM, PTK2B, STK16, TNIK, ABL1, TP53RK, CDK8, FER, PGK1, MARK2, PTK2, CSK, SLK, STK3, GAK, EPHA3, TBK1, BTK, PRKDC, EPHB4, DCK, PDXK, CDK4, CDK2, CDK7, CDK16, AURKA, CDK1, GSK3B, NME2, JAK1, PLK1, GSK3A, FES, TYK2, SRC, MAPK1
Column: pone.0066755.s010.xls-MYL-R_AZD6244_vs_DMSO-UniProt_ID; pone.0066755.s010.xls-MYL-R_BAY_65-1942_vs_DMSO-UniProt_ID; pone.0066755.s010.xls-MYL-R_BAY_65-1942_vs_DMSO-Kinase; pone.0066755.s010.xls-MYL-R_AZD_BAY_vs_DMSO-UniProt_ID
Caption: compared to DMSO control. In two independent experiments, 111 kinases were quantified (Figure S6, **Table S3**)  MIB/MS analysis of MYL-R kinome response to targeted inhibition of MEK and IKK. MYL-R cells were treated for 24 hours with DMSO, AZD6244 (5 µM), BAY 65-1942 (10 µM) or AZD6244 plus BAY 65-1942 and kinases were analyzed by MIB/MS. Kinase abundance ratios (Drug/DMSO), p-values and adjusted p-values (q-values) are shown.(XLS)  Click here for additional data file

Genes (85): AGK, CDK2, NEK2, CLK2, CDK6, FYN, TP53RK, CDK12, NEK1, TEX14, CDK9, PRKDC, TAOK2, LATS1, PLK1, ERN1, CSNK2B, CHKA, TTK, SLK, IGF1R, ALDH18A1, PDXK, SRPK1, STK26, CHEK1, GSK3A, INSR, AAK1, BUB1, PGK1, NME1, GAK, CDK7, BRAF, DCK, CDK8, PAK4, BMP2K, MAP3K20, TLK1, JAK1, GALK1, PTK2, IRAK4, STK3, ABL2, BTK, SIK2, SIK3, WEE1, GSK3B, LYN, KIT, MTOR, STK24, CDK5, STK4, MARK2, PLK4, STK16, CDK16, NTRK1, SPEG, FER, TBK1, TEK, PTK2B, RIOK2, LIMK1, AURKA, ULK3, CDK4, CDK1, CLK1, TLK2, TEC, RIPK2, LIMK2, IPMK, CSK, FRK, NEK9, STK10, FES
Column: pone.0066755.s009.xls-MYL-R_Dasatinib_vs_DMSO-UniProt_ID
Caption: control, resulting in the quantification of 139 kinases as shown in Figure S4 and **Table S2**  MYL-R kinome response to dasatinib treatment. MYL-R cells were treated for 1 hour with dasatinib (10 nM) or DMSO, and changes to the kinome were analyzed by MIB/MS. Kinase abundance ratios (Dasatinib/DMSO), p-values and adjusted p-values (q-values) are shown.(XLS)  Click here for additional data file

Genes (12): CDK4, CDK6, BCR, CDK5, BMP2K, CDK1, CDK16, ATM, BTK, CDK2, BRAF, AURKA
Column: pone.0066755.s006.pdf-0-ABL2
Caption: drug treatment compared to DMSO control. In two independent experiments, 111 kinases were quantified (**Figure S6**)  MIB/MS analysis of MYL-R kinome response to targeted inhibition of MEK and IKK. MYL-R cells were treated for 24 hours with DMSO, AZD6244 (AZD, 5 µM), BAY 65-1942 (BAY, 10 µM), or AZD (5 µM) plus BAY (10 µM) and kinases were analyzed by MIB/MS in two independent experiments. The relative abundances (Drug/DMSO) of 111 quantified kinases are shown. Dashed lines, ±1.5-fold change; error bars, SE (N = 2).(PDF)  Click here for additional data file

Genes (9): PDXK, NEK2, PGK1, RIPK2, NEK9, PLK1, PRKDC, PAK4, TP53RK
Column: pone.0066755.s006.pdf-0-NDKB

Genes (20): CDK7, CDK8, EPHB4, CDK5, CDK9, PTK2, CDK1, CSK, FRK, FYN, EPHA3, PTK2B, CSNK2B, CDK16, DCK, CDK4, CDK2, FER, FES, CDK6
Column: pone.0066755.s006.pdf-1-BTK

Genes (19): TNIK, STK3, TBK1, PRKDC, WEE1, TYK2, ULK3, SLK, PLK1, STK16, TEC, SRC, SRPK1, STK4, SIK3, TTK, SIK2, RIPK2, TP53RK
Column: pone.0066755.s006.pdf-1-PI42C

Genes (97): IRAK4, NME2, COQ8B, CSNK2B, FYN, PDXK, MARK4, LYN, STK10, PI4KA, CDC42BPB, KSR1, NEK2, AGK, PRKDC, PTK2, TP53RK, ULK3, LIMK2, ARAF, CDK10, MTOR, CDK7, EPHB4, TAOK3, BUB1, BMPR2, AAK1, GSK3A, MARK2, PGK1, CDK2, FES, AURKB, GSK3B, PAK4, STK26, TYK2, TAOK1, CDK1, WEE1, CDK5, TLK2, SLK, NTRK1, STK11, CHUK, SRPK1, FER, ADCK5, CDK6, TEC, TLK1, BMP2K, MERTK, INSR, BRAF, KHK, CSK, TBK1, AURKA, FRK, TRRAP, SIK2, NEK9, KIT, NLK, PLK1, STK4, RIPK2, PTK2B, COQ8A, CDK16, DCK, CDK9, GAK, JAK1, BTK, STK3, PKN3, TTK, RIOK2, IPMK, AXL, SIK3, CDK4, MARK3, ERN1, TAOK2, CDK19, LATS1, CHEK1, MAP3K20, NEK1, LIMK1, ABL2, ATM
Column: pone.0066755.s008.xls-3_iTRAQ_expts_MYL-R_vs_MYL-UniProt_ID
Caption: protein kinase group and several non-protein kinases involved in regulating metabolic processes (Figure 1A, **Table S1**)  MIB/MS analysis of kinases from MYL and MYL-R cells. Kinases from MYL and MYL-R cells were analyzed by MIB/MS. Kinase abundance ratios (MYL-R/MYL), p-values and adjusted p-values (q-values) from three independent experiments are shown.(XLS)  Click here for additional data file

Paper: PMC3691232
